Paper: PMC5386692
Gene lists read by software from the paper's tables and supplementary files (Rummagene). Names were converted to human gene symbols, whatever the organism studied; row order is not kept.

Column: oncotarget-08-19389.nxml--SYMBOL
Caption: Of the 9**3**  Progressively changed genesp-valueKRTAP13-2KRTAP13-1KRT36TCHHLCE2CLCE2BLCE3ALCE2AKRT34LCE2DSPINK9SPRR2BBAMBILCE6ATCHHL1KRTAP11-1RPTNKRT85KRTAP9-4PSORS1C2IFI27PLAC8CALD1BST2STT3AC7orf54C14orf4EPSTI1LTBAEBP1AFAP1L2CPA4EOMESMGC4677XAF1RAC2GBP4DKK1TBC1D10CIRF9
Genes (38): AEBP1 AFAP1L2 BAMBI BST2 CALD1 CPA4 DKK1 EOMES EPSTI1 GBP4 IFI27 IRF2BPL IRF9 KRT34 KRT36 KRT85 KRTAP11-1 KRTAP13-1 KRTAP13-2 KRTAP9-4 LCE2A LCE2B LCE2C LCE2D LCE3A LCE6A LTB PLAC8 PSORS1C2 RAC2 RPTN SPINK9 SPRR2B STT3A TBC1D10C TCHH TCHHL1 XAF1
